Paper: PMC13727226
Gene lists read by software from the paper's tables and supplementary files (Rummagene). Names were converted to human gene symbols, whatever the organism studied; row order is not kept.

Column: medi-105-e51276-s001.xlsx-inflammatory_proteins-Abbreviation
Genes (71): ADA, CCL13, CCL19, CCL2, CCL20, CCL23, CCL25, CCL28, CCL3, CCL4, CCL7, CCL8, CD244, CD274, CD40LG, CD5, CD6, CDCP1, CSF1, CST5, CX3CL1, CXCL1, CXCL10, CXCL11, CXCL5, CXCL6, CXCL9, DNER, EIF4EBP1, FGF19, FGF21, FGF23, FGF5, FLT3LG, GDNF, HGF, IL10, IL10RB, IL12B, IL13, IL17A, IL17C, IL18, IL2, IL20RA, IL22RA1, IL2RB, IL4, IL5, IL6, IL7, KITLG, LIF, LIFR, MMP10, NGF, NTF3, OSM, PLAU, S100A12, SIRT2, SLAMF1, STAMBP, SULT1A1, TNF, TNFRSF9, TNFSF10, TNFSF11, TNFSF12, TNFSF14, TSLP

Column: medi-105-e51276-s005.xlsx-table_MRresult-exposure
Genes (61): ADA, CCL13, CCL19, CCL2, CCL20, CCL23, CCL25, CCL28, CCL3, CCL4, CCL7, CCL8, CD244, CD274, CD40LG, CD5, CD6, CDCP1, CSF1, CST5, CX3CL1, CXCL1, CXCL10, CXCL11, CXCL5, CXCL6, CXCL9, DNER, EIF4EBP1, FGF19, FGF21, FGF23, FGF5, FLT3LG, GDNF, HGF, IL10, IL10RB, IL12B, IL13, IL17C, IL18, IL20RA, IL6, KITLG, LIFR, MMP10, NGF, NTF3, OSM, PLAU, S100A12, SIRT2, SLAMF1, SULT1A1, TNFRSF9, TNFSF10, TNFSF11, TNFSF12, TNFSF14, TSLP

Column: medi-105-e51276-s005.xlsx-table_heterogeneity-exposure; medi-105-e51276-s005.xlsx-table_pleiotropy-exposure
Genes (53): ADA, CCL13, CCL19, CCL2, CCL20, CCL23, CCL25, CCL28, CCL3, CCL4, CCL7, CCL8, CD244, CD40LG, CD5, CD6, CDCP1, CST5, CX3CL1, CXCL1, CXCL10, CXCL11, CXCL5, CXCL6, CXCL9, DNER, EIF4EBP1, FGF19, FGF21, FGF23, FGF5, FLT3LG, GDNF, HGF, IL10, IL10RB, IL12B, IL17C, IL18, KITLG, LIFR, MMP10, NGF, OSM, PLAU, S100A12, SLAMF1, SULT1A1, TNFRSF9, TNFSF10, TNFSF11, TNFSF12, TNFSF14
